Paper: PMC5470989 (part 2 of 11)
Gene lists read by software from the paper's tables and supplementary files (Rummagene). Names were converted to human gene symbols, whatever the organism studied; row order is not kept.

Column: oncotarget-08-34534-s009.xlsx-LGG-Symbol
Caption: Supplementary Tables 10 and **11**
Genes (589): CKMT1B, DOK6, RTN1, CHRM4, PLCH1, LYVE1, ANKRD34C, STUM, TCHH, SLC6A15, HCN1, CKMT1A, SLC17A6, ALDOC, MBP, DMKN, DAO, C14orf132, HPR, GRM1, GPR21, NGB, SHANK1, RGS20, TLCD4, KBTBD11, TMEM130, CAMSAP3, SSTR2, CPE, PLPPR3, SNX31, CCK, HPSE2, FUT9, SH3GL2, MRC1, CLEC2L, KCNB1, ELFN2, C1QTNF4, SCD, PLCH2, CRYM, TMEM179, MYT1L, SHISA6, FEZF2, NR3C2, RXFP1, FRRS1L, DLGAP2, LCNL1, LIX1, FGF17, FA2H, CREG2, CALN1, OLFM4, CSMD1, ADCYAP1R1, SLCO1C1, TESPA1, ABLIM3, SRRM4, NYAP2, GABRB1, SMOC1, NEFM, GALNT13, NEUROD2, CACNA1B, PABPC1L2A, PEBP4, ADHFE1, RBM11, MOBP, HS3ST4, GRIP1, TNR, SCRT1, NALCN, CHST1, CACNG3, CPNE6, LRTM2, HTR5A, NKAIN2, ARPP21, SMIM45, NAP1L3, UNC79, PON1, KCNA4, MCHR2, MAL2, PCDH7, DLL3, FAM131C, GDAP1L1, SLC25A48, FAM153A, SLC14A2, KLHL35, ATP2B3, CSMD3, GRIN1, VSTM2B, LUZP2, IRX2, FERMT1, RGS7, CHGB, PCDH11Y, CA4, ZC3H12B, NTRK2, EIF4E1B, WNK2, STYK1, BRINP1, NSG2, KCNV1, ADRA1A, MYH7B, GSTM1, TTPA, CRLF1, NTSR2, PRKCG, FSTL4, CNTN1, MDGA2, ADGRV1, GJB6, TMEM125, NEFL, CALHM1, CNTNAP4, CCDC178, FAM167A, SSTR1, SNCG, GABRG2, ZDHHC22, MYL3, CALY, GPR22, DAAM2, SLITRK4, INSM2, KCNJ3, PHYHIP, RGS9, CORO6, TMEFF2, LDB3, CHRNA4, LGR5, TTC9B, CHRNA7, CHGA, MMD2, CALB2, KRT31, PTGER3, CLEC9A, GABRA1, GDF10, IPCEF1, NDRG2, SHANK2, HTR1E, GABBR2, KLK6, GREB1L, MKX, PRLHR, SHISA7, CNNM1, MRO, PPP4R4, DDX25, GABBR1, TSHR, KIAA1549L, EYA1, ATP1A2, SCG3, AIFM3, EDIL3, SLITRK5, NRGN, HMGCLL1, CTXN3, RUNDC3A, SYN1, AKR1C1, KCNQ5, RGR, SLC1A2, SLC14A1, MPPED1, PCDHGB7, KCNA5, CACNA1I, C1QL3, CLVS2, RIMS2, RAB6B, FAM163B, CDH8, PCDH20, SELL, TAFA1, DCAF12L2, NXPH1, MOG, SV2B, USH1C, SHISAL1, XKR7, CBLN2, RBFOX1, LRIT2, VSTM2L, NOG, GPR61, CPLX1, ERMN, PWWP3B, MAG, PTGDR2, PABPC1L2B, HECW1, RELN, SERTM1, HTR2C, GALNTL6, UNC5A, CATSPERZ, SFTPD, UPP2, GRM4, TRHDE, CFAP74, SYCE1, RTN4R, DLGAP1, SNCB, LY6H, FYB2, NRXN1, RASAL1, PON3, ENHO, CRHR1, PCDHA9, GPR17, PDE2A, PSD, ABCC8, FRMPD4, SYT1, CNTNAP2, PPP1R1A, ACTL6B, BEND4, GNAL, RANBP3L, SGCD, PRDM8, GRID2, NEUROD6, KLRC3, RPRM, PTPRT, PCDHGA3, SLC1A4, DDN, CELF4, SCN2B, NRG3, PACSIN1, NT5C1A, NDST3, CPLX2, MYOD1, FADS6, JPH3, UNC13C, DACH2, FAIM2, PDE1A, TCERG1L, CXCL5, DLGAP3, CACNA2D1, WIF1, NMNAT2, CDH22, SAMD11, TMEM235, ST18, SMIM43, HAPLN1, KCNB2, KSR2, MGAT4C, ADARB2, NDST4, A2ML1, NTNG2, KCNK1, KCNC2, GDA, GLP1R, ENDOU, PPP2R2C, PRSS35, CSDC2, CDH9, CALB1, TNNT1, FBXO2, PCDHGB5, AMER3, SLC9A2, CD300LG, PAK5, SPX, HBQ1, FHDC1, SIDT1, FGF13, KLRC4, OLFM3, RSPO3, ELAVL2, SFRP2, COL26A1, CHRM1, LRFN5, KCNK3, EPHA10, CNTN6, GLUD2, SH3GL3, VIP, MTMR7, VWA5B2, P2RY12, SNAP25, FAM133A, CA10, FRMPD2, GABRB3, SVOP, KCNIP2, CIDEA, VEPH1, KIF12, GRIA2, GALNT9, GFRA1, GABRA5, GOLGA7B, PNMA8B, CELF5, SYT13, GLRA3, ETNPPL, NECAB2, USP43, SLC2A4, CPNE7, NAP1L2, RYR2, RXRG, SYT14, CASKIN1, GPR27, PLK5, PTPRR, NTN4, SERPINI1, PNMA3, HTR2A, CHD5, ACY3, CACNG2, CELF3, FBXL16, SYT9, SOWAHA, SST, IL17D, AKR1C3, DRD5, PCDH15, JPH4, RASL10A, GABRD, LRRTM4, FMO2, GPR26, GABRA3, CAMK2A, ATP6V1G2, RD3, SLC7A14, SLC22A6, CYS1, GATA5, SCN11A, MCF2, HKDC1, GABRB2, GGTA1, ADCY8, SLC1A6, CRTAC1, SLC4A10, CAMKV, GALNT14, OPALIN, NALF1, SOWAHB, IGSF1, NPY, AK5, SLC24A4, NPM2, SLITRK2, SGSM1, SYNPR, ESX1, LRRC7, DRC11, MYOZ2, SEMA4A, SLC6A7, RTP5, PNCK, PLCB1, SPHKAP, IQSEC3, CDH18, MARVELD3, KLK5, VSTM2A, HPCAL4, NRSN1, MTUS2, MC4R, ASIC2, HSPB8, CBLN1, KHDRBS2, MADCAM1, PLIN1, OPRK1, VSNL1, REPS2, DGCR6, LMX1A, JAKMIP3, EDNRB, SCN3B, SDR16C5, DUSP26, TMEM132D, SLC15A2, KCND2, CALCRL, MAL, KCNK4, WNT7B, SPOCK3, SLC17A7, CABP1, PRKG2, CACNA2D3, GRIN2C, WSCD2, GRIN3A, CABLES1, BMP2, KIF5A, SLCO1A2, FSTL5, ALDH2, NKAIN3, CPLX3, LPL, SMIM10L2B, B3GAT2, MYH15, PLCXD3, TRPM3, TCEAL2, SEC14L5, AFF2, SYN2, LHX5, SLC5A11, RBFOX3, SEMA3D, TMEM100, SYT4, INSYN2B, ADAM29, ANO3, ARHGAP44, SULT4A1, NEUROD4, PTGDS, KCNN1, MAGEE1, HRH3, STXBP5L, CNTN3, TAFA2, KLRC2, SLC12A5, RASGRF1, TF, KLHL32, PEX5L, RBP4, HOOK1, MYOM1, ST8SIA3, GABRG1, C20orf203, FBXO40, SOHLH1, INA, RAPGEF4, MATK, NEGR1, CCDC85A, TMEM196, SNAP91, F5, TBR1, DGKK, TMEM151B, PAPLN, MCF2L2, CACNA2D2, KCTD16, ACBD7, CARTPT, TEF, CUX2, GABRA4, ARHGDIG, CARNS1, KCNT1, KCTD4, KLK7, SLITRK1, BSPRY, SLC25A18, SLC8A2, PCSK6, DHRS9, CDHR1, FAM81A, LCN12, LRP1B, IGFN1, KCNIP3, KCNJ11, RYR1, HTR1A, ELAVL4, PIK3C2G, VWC2, PRKCB, KIF6, ATP8A2, PCDH11X, CYP46A1, STOX1, ARHGAP36, PNMA5, PANX2

Column: oncotarget-08-34534-s009.xlsx-STAD-Symbol
Caption: Supplementary Tables 10 and **11**
Genes (537): FXYD4, FGFR4, TMPRSS4, GGT1, FOXJ1, MFSD2A, CDX2, RNF186, SALL1, GAL3ST2, HNF1B, GPA33, LGALS9C, CREG2, ULBP1, KLK8, CXCL14, MUC13, KLK10, TGM3, MAB21L4, CYP2B6, MUC17, GUCY2C, ASS1, TNNC2, CT45A1, GPX2, NEU4, KLRG2, DEGS2, SLC29A4, KCNK15, F12, ORM2, ULBP2, HOXD10, MYO1A, BTNL3, NKD1, C2orf72, DEFA5, C11orf86, PHGR1, SERPINB5, SCNN1A, HOXA9, CRYM, GABRA3, TTPA, RAP1GAP, WFDC2, KLK7, ASCL2, NSG1, KLK12, SLC5A9, BNIP5, ELAPOR1, SRMS, NWD1, MAGEA6, GARIN5A, TMPRSS3, MYBPHL, NKX2-1, CDHR2, TTC39A, CXCL8, PNPLA1, FSTL4, WNT11, SLC38A3, CFAP20DC, ACTL8, POU2AF2, DOK7, SLC39A5, LYPD2, NCMAP, PRSS8, OBP2B, MME, CEL, GJB1, DLX4, COL9A1, HOXB13, GGTLC2, COCH, PDE11A, CXCL3, CDC42BPG, ALOX15, PNPLA3, GPRC5C, SGK2, DMBX1, CRYBG2, CAPN13, CDH3, RAPGEFL1, CDH1, JPH1, VIPR1, NR1I2, WNK2, ELFN2, EFNA1, CXCL1, SLC9A2, KCNH8, SCGB2A1, GDPD2, CPA2, GYG2, CAPN9, LMX1B, KLK11, CCSER1, STK31, ITLN1, COL9A3, CTSV, SLC9A3, RHBG, TMEM82, CHRM1, KCNQ1, CHP2, LRRC36, C1orf115, AIFM3, TRIM29, CYP2W1, TMEM151A, ALPI, PRR15L, REG3G, CDHR5, SERPINA4, SSTR1, CDH17, PNMT, AOC1, AKR7L, HOXD11, TMEM45B, IGFBP1, DUOX2, CCNP, IRX5, KRT23, SYT7, CYP4X1, ATP6V1C2, SLC6A20, ARHGEF38, SULT2B1, APOBEC1, HGD, RNF39, MYO7B, SAGE1, ATP6V0A4, S100P, IL36R, CEACAM20, GDA, HOXC11, FUT3, TMEM74B, SMOC1, KIF12, PRAP1, AQP12B, PPP1R1B, OVOL1, FOXA2, NECTIN4, RXFP4, TKTL1, PLA2G2F, METTL27, ADTRP, MMP10, ANKRD40CL, MAGEA11, SPTBN5, NGEF, MAGEA3, WNK4, SFTA2, ERBB2, SEZ6L2, DUOX1, BCAS1, FAM3B, HOXA10, INHA, PCK1, MFSD6L, REG3A, EZHIP, CA4, SLC30A10, KRT17, CAMKV, TMEM125, SP6, SEC14L4, SOWAHA, C9orf152, ETV4, KCNK5, LZTS3, ENTPD8, MUC4, PAK6, TMPRSS2, MAGEC1, GCNT3, PLEKHD1, EPB41L4B, AXIN2, ZC3H12A, LY6G6C, PROC, SLC51B, FABP1, ADORA2B, OTUB2, PODXL2, LYPD3, GABRR1, CKMT1B, OSBP2, PPARGC1A, PLEKHG6, PLPPR1, APOC3, TMEM253, IGFALS, SLC44A4, FAM222A, CXCL2, CLCN1, CYP2J2, LGR6, CYP4F3, SP8, PROX1, DMBT1, RASEF, PCSK9, RBP2, CCL20, RIPPLY3, DSG4, KLK1, NPC1L1, GALNT6, FOLR1, RASSF10, C5orf52, CACNA1D, TMPRSS5, PRAME, GP2, MAGEA10, ATP10B, PRSS1, R3HDML, RHOV, SLC34A2, OXGR1, ZNF695, CIMIP2C, MOGAT3, HOXA13, EPN3, ATP6V1B1, AZGP1, COL11A2, FGFR3, IL13RA2, SOX9, PIP5K1B, AGXT, KISS1, BPIFA2, CLRN3, MAGEA2, SRCIN1, KRTAP4-1, KRT19, ELF5, MUC20, MAGEA4, KLHL35, F10, PRSS3, EVX1, TFAP2C, CTAG1B, RSPO4, UPK3A, AKR7A3, ADGRF4, REG1B, GGH, CES4A, GPD1, MMP3, PGC, CYP4F12, LGALS7, CEACAM5, SYNE4, APOA1, TMEM145, B3GNT7, CYP17A1, MLXIPL, RGL3, UGT8, ZG16B, RNF43, ORM1, SACK1A, DSC2, FABP2, VIL1, ITLN2, CT83, NOTUM, CLCA1, FAM3D, PRSS33, TMEM184A, F7, RDH12, REEP6, DPP4, CCNE1, NMU, TMT1B, MUC15, HNF4A, SOWAHB, NEBL, RNF183, CDX1, OLFM4, SLC6A14, SQLE, KLK6, CCK, ANXA9, SLPI, ABCC2, MOGAT2, KRT15, CEACAM6, SLC5A1, PPP1R14C, SP5, DEFA6, COL7A1, COL9A2, GRAMD2A, KRT6B, ADGRG1, XDH, CSAG1, CT45A2, ZDHHC11, BARX2, IGSF9, PROM2, CCDC183, S100A7, PROM1, LARGE2, TRIB3, MAP7D2, GUCA2A, ANO7, ESPN, CA9, HTR2C, MAGEC2, CARD14, TDRD5, FREM2, LGALS7B, SLC17A4, EPCAM, HOMER2, MAGEA12, DLX3, APLN, RCOR2, GPT, USH1C, GGT6, CKMT1A, TLX1, NRCAM, PPL, JUP, GRB7, HTR1D, KRT20, TMPRSS13, YBX2, CA1, GRHL3, IL17C, GLTPD2, CHRM3, DUOXA1, HKDC1, TBX3, GLDC, NXF2, MYO18B, FIBCD1, SLC7A4, PON3, RORC, TM4SF5, EPHX3, S100A14, SLC30A2, TOP2A, CTAG2, SULT1A2, TFF3, SHANK2, EDN3, TM6SF2, CRIPTO, FGFBP1, EREG, FADS6, FUT6, MMEL1, IYD, MAB21L3, TM4SF20, PALM3, PI3, HOOK1, WIF1, MYCN, EFNA3, LCN12, MSI1, PAH, HOXA11, TTLL2, SLC15A1, FBXO2, GJB3, AKR1C4, MEP1A, SPINK4, DUSP9, KCNS1, PRSS22, BMP7, EPS8L3, MAGEA9B, LCN2, KRTAP3-1, RHCG, PF4, BAMBI, PGCKA1, TRPM5, DAPL1, PRLR, REG1A, CATSPERB, HOXC12, HOXC13, CLDN3, AREG, SSX4, CCL28, FEZF1, VWA2, LGALS4, CA8, CGN, AQP5, INSC, TMEM213, CT45A5, GOLT1A, MYOM3, KRT16, VTCN1, MS4A15, MUC12, ASPG, ATOH1, LGALS9B, CNTNAP2, SYCP2, TRPA1, NPM2, CRABP2, ERN2, ENTPD2, HHLA2, PNLIPRP2, DNAH2, AQP2, SCGB3A1, TFCP2L1, UNC93A, PLEKHB1, PLA2G4F, CLDN9, ATP2C2, SLC6A19, MSX2, C6orf15, NKD2, PPP1R14D, FMO5, TCN1, DUOXA2, MGAM2, RBBP8NL

Column: oncotarget-08-34534-s009.xlsx-UCEC-Symbol
Caption: Supplementary Tables 10 and **11**
Genes (1568): CXCL14, TMEM184A, TMEM213, GSTO2, HNF1A, ALOX15, CNTNAP3, HNMT, CIMIP2B, CAPN12, GCNT2, ELP3, TVP23C, CERKL, ARMC3, RHEX, DKK4, SPACA4, RANGRF, EN2, RGS22, STEAP1, PPP2R2C, LRRC2, CD164L2, IGSF22, LRRC23, FAM221B, TNFRSF14, GLYATL3, CCDC74A, GPR22, ARL4D, HLA-DMA, SHH, SLC47A2, ARHGAP32, HS3ST3B1, JAML, DUOXA1, ROR2, CES3, REPS2, SCGB3A1, FAM181A, BAMBI, CX3CR1, OGN, VWA8, IPCEF1, CFAP119, BFSP1, CRIPTO3, SLPI, TMPRSS2, RBBP8NL, RGS6, PADI1, ELF5, ECEL1, TNS4, IGFBP4, EPS8, DCST2, PLA2G10, GNB5, MATN1, CXCL2, TNFRSF10C, FZD10, NKD1, IQUB, BEST4, CLGN, DYDC2, SLC44A3, SCTR, MUC7, PRR15, BCO1, IGSF5, BCL2L14, CADPS, MCF2L, MAN1C1, CLEC10A, DNAAF19, CXCR1, DUSP6, IDUA, LIMS3, C1orf115, PTPRR, CYB561, ODAD4, MAK, ELAPOR1, SLC47A1, SPATA18, MORN2, VWA3B, LRMDA, AXIN2, EFCAB12, ABCA6, CAPN8, SLC1A2, CCDC160, TMEM229B, CYP39A1, GAPT, C16orf89, MYOM2, CHI3L2, FAM229B, DZIP1L, ALDH1L1, SLC26A9, TRIM55, MYRIP, B3GALT5, AMPD3, LDB2, AMY2A, CNTN3, HOATZ, PNPLA7, ALDH3A1, ITIH3, EPHA7, BACE2, ALPK3, DNAI4, GGTA1, FSTL4, STAR, MYO15B, DNAAF11, RFX2, GRIK2, FHL2, IHH, ARHGEF15, FOXA1, VSIG1, ANKRD65, PPM1H, KRTAP5-9, KLK2, FAM3B, HOMER2, ADCY1, DNAI7, TCIM, CIMIP1, FRMD4B, STXBP6, ORM1, LDHD, TCTN1, GBP3, PLCB1, FBXO16, ORM2, NPFF, CEACAM1, IL19, CUX2, CDH26, GSAP, CCDC191, ZNF750, GRAPL, UMODL1, MMP26, XBP1, C10orf95, ITIH2, SLC40A1, PRSS22, RGS7BP, NME5, PMCH, AXDND1, PCED1B, SP7, C8orf34, PTGS2, OVGP1, CEACAM6, CCNO, GDF3, CADM1, CAMK2N1, ODF2L, CHDH, PLD4, ECHDC2, DUOX2, RNF186, APOH, FOXL2NB, REG1A, GALNT12, RXRG, CLDN2, GSTA3, GJB5, HGD, ARSJ, CYB5R1, CEMIP2, MLPH, DRC7, VMAC, KRT31, EMID1, DNAH6, CCL24, KLK14, MARK1, IDNK, ODAD2, SLC44A4, NOSTRIN, CATIP, VWA2, CAPS, TOM1, NAAA, CITED4, CRYBA4, ZAP70, SMR3A, M1AP, CD1E, BLNK, PDGFRA, CCDC146, KCNE1, CPM, SERTAD4, ATP6V0A4, POU5F1, REN, FAM81B, TTC29, ARHGEF3, PCDH19, ZDHHC2, PLEKHS1, KCNN4, ADRA2A, CCDC7, CLDN10, GLYCTK, AGR3, KNDC1, TFF1, RIMBP2, PLA2G4A, STAP2, IL1R2, ABCA10, TTC12, IGFBP7, TSKU, RASSF6, CLEC3B, SEZ6L, MAGIX, DACT2, SERPINE2, CCL14, SLAIN1, GRM8, DEFB4A, CRYL1, NOTUM, DOC2A, GUCY1A1, GFRA3, SERPIND1, FBXL7, KISS1, DNAH3, TMC4, SMOC1, NUCB2, AKAP19, HABP2, SIAH3, SPA17, CLXN, DSG4, SLC18A2, CPT1B, MME, MUC13, CALN1, CCDC33, DKK1, C6orf163, NME9, SAA4, IQCH, ARSD, CFP, CDC20B, TCF21, PEX11G, SELENBP1, LPL, FHOD3, FAM43B, FMN2, SH2D4A, LRRC26, MAP6, PLPPR3, XKRX, SLC16A12, KCNQ1, ZNF516, TTC23L, CCDC170, PAK5, CAPN9, TPH1, MAML3, MYCN, CRYM, CLIC6, MOXD1, SGCA, TIGD4, DRC5, SOX14, RP1, TTLL7, SERPINA5, EFHB, ART3, WFDC2, ENTREP2, IRX3, SPRY3, AQP3, UBQLNL, CC2D2A, PTRH1, ANKMY1, CXCL8, ANKRD45, NDP, CDKN1A, APOL4, WFS1, SORD, STOML3, NMUR2, AKR1C3, GALNT16, GIPR, VLDLR, DDIT4L, CFAP299, IL7, AQP5, TLR10, RILPL2, MEGF11, ANKFN1, PARM1, H2AC18, GIPC2, TICAM2, MIA2, COLEC11, CFAP53, PHF21B, BCL2L15, RPH3AL, LCN2, SERPINA1, PLAC8, CABP4, DNAAF3, FUT2, SPAG4, WDR93, NXNL2, RASGRF1, SLC43A1, TRIM31, CLHC1, LRRC55, FGF3, DHRS3, FAIM2, CTSE, DUOX1, FGF8, LEF1, IYD, SALL1, DHRS7B, ERICH3, TXK, PGBDF, CAPN13, KBTBD12, CREB3L4, SPACA9, CD40LG, HDHD3, VNN1, CARD10, CFAP100, ENTREP1, FAM216B, ADAM28, TEKT4, CFAP61, DBH, CFAP54, SAXO5, KRT40, PLG, FGF14, LAMP5, FMOD, BICDL2, C4BPA, MMP11, HNF1B, ODAD3, SNTN, SIDT1, HOXB3, EYA2, NAALADL2, SMDT1, FMO2, BDNF, CDHR4, SLC52A1, GPR146, SHISA6, PAM, FAM110C, PMM1, RBPMS, MT3, SRD5A2, REEP6, FAM3D, WDR86, SHANK2, AMBP, HOXA11, CSMD1, SLC46A2, C1QTNF7, PLPP2, TLR3, LCA5L, ADA2, DNALI1, MST1R, RIBC2, CNTD1, GPR35, AMT, FUCA1, KYNU, KCTD14, LOC728743, SLCO5A1, FHIT, NXPE4, CCL20, CIMAP1B, ELMO3, ALCAM, MSMB, LRRC46, CIRBP, DRC2, PRR15L, SHOC1, CFAP96, GALNT10, TEKT2, HPX, TTC21A, MYO5C, SEC16B, NHLRC4, TMEM62, USP53, TP73, MGST2, CIMIP5, BRINP2, VIM, OVOL2, CFAP251, CA8, CCDC74B, ADGB, SCGB2A2, ANKRD34C, CARD6, TRPM4, OLFM1, MGARP, FGGY, ALPL, LRRC3B, RORA, MAP3K19, TMEM144, RUBCNL, FAM174B, SKAP1, CPXCR1, CD200, CTSH, GREB1, MINDY4, ITLN2, HLA-DMB, EMCN, MMEL1, FOXQ1, CIMIP6, SAT1, SRPK3, RAMP1, ERG, SPATS1, ABCA9, SNX22, EFHC2, CD74, KCNJ15, C19orf18, SCGB2A1, POU5F1B, CELF6, KIF6, RIIAD1, PPP1R36, NRAP, OLFM4, TUBA4B, NEIL1, SCNN1G, C6orf141, HES6, DIO2, TACSTD2, ZFYVE28, LPA, OSCP1, ANKRD22, C1orf87, USP43, RORC, LRRC66, TEC, EDN3, UPK1B, DNAJB13, HYDIN, GAS2, FLACC1, FAM170A, FHAD1, UNC93A, G0S2, CFAP141, TNFSF8, PTPN3, HPR, MPZL2, MFAP3L, SULT2B1, C1QTNF8, C5AR2, ENKUR, ROPN1L, TAFA2, FGL1, SELP, ARFGEF3, NANS, ADAMTS19, PTCH1, BMP4, FKBP11, C7orf57, CFAP184, GAS7, SLC1A1, ATP8B3, EFHC1, CYP2J2, GOLGA7B, FGF20, KIF12, ASRGL1, WDR72, TMX4, PHLDA1, MEIG1, IL20RA, CST4, ROPN1B, AMOT, GJA4, CST3, PIERCE1, CNIH3, CFC1B, LHFPL1, OLFML3, POC1B, ZNF528, NDRG2, RASL11B, APOBEC4, SCGB1A1, CYP4V2, PHYHD1, DENND6B, FAM81A, TOGARAM2, DNAH7, OBP2B, LMX1A, LY6G5C, ADH4, CFAP263, SLC4A4, ZNF385B, EPDR1, PRSS33, KIF19, PAPSS1, ADAMTS6, MYBPC2, FAAH, SPON2, SPATA17, DNAI1, HS3ST3A1, JHY, HOXB8, DPP6, TMEM154, TNFRSF19, CFAP144, LENG9, EGLN3, F3, SYTL5, FBXL8, LMF1, ISLR, PCP2, BMPR1B, CD5, ROBO2, SLC27A2, CCDC157, ANKUB1, PODXL, FBXO15, MGLL, GRIN1, DCDC2B, ST6GALNAC2, TTLL6, PLLP, ADAMTSL2, FOXJ1, CHST4, PAMR1, ADGRG3, PROM1, CTNNA2, ZBBX, WDR38, ABCA8, EPPIN, GCNT3, SPOCK1, VIPR2, KLK12, TBC1D8, CFAP276, MAPRE3, PRMT8, GLRB, POU2AF3, HHIP, ASGR2, LRRC4, LPCAT2, FCER1A, GLYATL2, ABHD12B, DYNLRB2, CSF3, BCAS1, TST, HBA2, FOXL2, GMPR, C4BPB, CRYBB1, RSPH1, P2RY14, CDHR1, DNAH2, DLX6, MB, DPP10, FOXA2, CHST1, NPHP1, ARFGAP3, ABCG2, TJP3, NWD1, CCNA1, L3MBTL4, FCRL2, CFAP221, NFASC, FHL5, CDX2, LRRC71, MUCL1, LRRC36, TFPI2, CIBAR2, EFCAB6, SH3RF3, PLEKHG7, PZP, TMEM232, ZMYND12, TMEM40, MAP2K6, COL17A1, AGTR2, TWIST2, CCDC13, CIMIP2C, EPS8L3, AFF3, TTC16, TSPAN1, GPC4, TTLL1, TRH, DNAI3, SFRP4, RGL1, ENTPD2, SFTPA2, C1orf21, C3, CREB3L1, CDRT4, TTC9, AASS, SAA1, WFDC1, PGCKA1, DLX5, IZUMO4, CADPS2, GRAP, ACSL5, CTSS, GGTLC1, FOXF1, WFDC6, CEACAM7, DNAH12, COL21A1, STX19, UBB, CHRNA1, SLC51A, ATP8B4, INTU, DNAJC12, SPDEF, HFE, PIP5K1B, ZG16B, AGBL2, CFAP44, ABHD6, PORCN, SVEP1, MANSC1, ICA1, PAX9, MYPN, GADD45G, LTF, KPNA7, CXCL5, ALPP, AQP2, SLITRK6, SERINC2, PPP1R42, FGF1, VWA5A, TMC1, SOX17, CATSPERD, RSPH4A, CFAP206, LRRC74B, BEST3, PCSK9, USH1C, APCDD1, PKHD1L1, QPCT, MOGAT1, FAM124B, SLC6A14, TRMT9B, RSPH10B2, BBOF1, LRRC43, ABCC12, H2AJ, PALMD, MIA, H2AC8, CIMAP3, NXF3, SPAG8, CA10, CFAP65, ST6GALNAC1, CCDC78, CFH, CCL21, CA12, PDZK1IP1, RAB25, TSPAN11, CGNL1, DRC3, BCO2, PTPRH, ABCA13, FAM181B, P2RX4, AKAP14, LCN15, TEKT1, FBP1, NRTN, SLC23A1, AADAT, TSGA10, RBM24, RIBC1, PLA2R1, SERPINB1, KCNC3, ODAM, HPGD, GLB1L2, TFAP2B, SERPINA6, MYLK3, CFAP73, CFAP45, HAMP, CST2, DNAI2, SHANK1, MUC5B, HNF4G, DEFA5, HP, B4GALT1, TRAF5, SLC39A2, TP53AIP1, SLC5A1, SERPINA4, OPCML, CLCA2, CPNE7, CFTR, UGT2B7, MYCBPAP, C2orf81, SYCE1L, GPCPD1, ERMN, SMAD9, GLI1, DNAH5, GRIA2, CTTNBP2, CFI, NUDT13, C9orf152, ZNF862, PIK3R1, GJB2, CFAP46, DRC1, FOXB1, CCDC159, EFCC1, A4GALT, RAET1E, DEPTOR, SPEF1, WFDC8, VWA3A, CETP, RNF180, PRR5L, WNT2, WDR49, LMO2, FBLN1, XG, CACNA1C, SH3TC2, LDLRAD1, AQP7, ARHGAP18, DRICH1, VSIG8, KRTAP5-1, SRD5A3, SRARP, ANXA8L1, SPEF2, SERPINI2, ETV1, CLUL1, SELE, ATOSA, TIPE3, CHN2, GREM2, EML6, CYP2D6, ANO4, ZSWIM5, HOXB4, C8B, LAMC2, GLYATL1, SP5, PYCARD, ANTXR2, HEY2, ASIC2, SPAG11B, CFAP107, MUC1, DEFB1, SLC6A20, NALF1, INSYN1, GCNT1, KLHL3, DNAJC10, HTR2B, CCL15, SH3YL1, LPAR6, NHS, RNF183, STX18, GJB1, CRACDL, CFAP95, CALML3, TTLL9, DCN, GP2, MORN5, SFTA2, GPR15LG, LHFPL7, PDZRN3, HOXB5, ADRB2, SPMIP6, ITIH4, CRAT, CFAP300, GSC, GADD45B, ASB12, SCML1, FANK1, ANKRD35, BPIFB2, NUDT18, NEK10, CFAP69, GALNT5, CRACR2B, MMRN1, OR51E2, FZD8, GMNC, DPEP1, CAPS2, CFAP57, DNAAF1, ACSM3, FUT3, FABP4, RUNX2, HSD17B3, MEIS2, SRPX2, NALCN, FOS, GGTLC2, DISP3, PLCH1, RBP1, ARSL, STEAP2, CD1C, GGT1, EMX2, FAM149A, GDF5, GOLT1A, PLEKHH1, RNASE4, CNGA1, CTSV, CHGA, ARMH1, LRIG1, ADAM32, DNAJC22, SGCD, CLIC5, CYP3A5, C11orf52, ABHD14A, AK7, ACSM1, CPNE2, IL5RA, FOXL1, P4HTM, MRAP2, EGR3, SAA2, AKAP7, FAM47E, KCNRG, TNFSF14, SPPL2B, RAB36, GULP1, TUBA3D, NME8, GPER1, OR1F1, TMEM101, ARSH, TSPAN13, TTLL10, APOD, DNAAF8, FXYD3, GPR83, CYP4X1, CDO1, SLC15A2, CEL, CATSPERE, AVPR1B, ARHGEF38, CXCL17, TREH, NOX5, TGM3, AFF2, MMP7, SLC22A4, PPIL6, PROX1, PYROXD2, SPECC1, NDNF, TSNAXIP1, DMBT1, FREM2, SERPINA3, LPAR1, SATB1, TUBA3E, PKHD1, KLRB1, HAND2, SPAG17, CELF3, ABCB4, CTAGE1, USHBP1, IL18R1, ILDR1, C1QTNF6, ABCC3, HSD17B2, MROH9, PRR29, GRIN3B, PRAC2, AGR2, MS4A8, SPINK4, GASK1B, FGF19, PLA1A, CCDC40, PPP1R1B, ECT2L, TNFSF12-TNFSF13, DOCK5, TEKT3, BAIAP3, CCDC17, NR5A2, ZC2HC1C, PKDCC, SORBS2, CCDC148, C6orf118, KLHDC9, KRT23, PGR, PGGHG, ITGBL1, LURAP1L, LRRC18, OR51E1, SFN, TESC, SLC60A1, ITGA10, TENT5C, DPT, GALNT7, CPZ, MUSTN1, COLGALT2, HOXB6, MDH1B, CNGA4, ZNF474, DYDC1, FMO5, DNAAF6, PLD5, DYNC1I1, MT4, GAL3ST1, DUOXA2, CPED1, CHRNA3, LINGO4, DPY19L2, AQP6, PLCE1, NUP62CL, ALDH3B2, FLRT2, CFAP77, CEMIP, F13A1, TMEM220, DLG2, NTN1, FAM217A, CFAP90, ACKR1, LRP2BP, CALML4, FGF9, KIAA1755, MYB, ANK3, COL27A1, RRAD, CD1A, SCGB1D4, TSPAN8, ACSL4, TRIM34, DCHS2, HCN1, ZBTB18, FAM13C, MICU3, BMX, EFCAB10, HSF4, SEMA3E, ANKK1, BIK, DEGS2, CRISPLD1, CFAP74, SLCO2A1, RASD1, ASCL2, KLHL6, ARMC2, CLCA4, ENKD1, CHADL, FA2H, TLR4, TMPRSS13, CAPN6, DEFA6, PLA2G2C, FUT5, HLA-DQB2, GPX2, VEGFC, DNAH10, HHAT, MNX1, MORN3, RBM20, MTUS1, BSPRY, DNAH11, AMH, ALPG, ZMAT1, FKBP6, CYP2E1, TMEM151B, ANKRD66, SPATA4, NOXA1, OTUB2, PLPPR4, FUT6, PCYT1B, KLHDC7A, FGFBP1, AZU1, DLEC1, DNAAF4, SERTM1, CFAP47, TMEM212, CEACAM5, HES5, SPTSSB, FABP2, UGT2B10, PRKAB1, DNAH9, LNX1, ADCYAP1R1, RNASE7, SPINK5, SLC25A35, AK8, P2RY13, ANO1, TUBA3C, PTGER2, ZMYND10, PPIB, CYB5D2, EIF4EBP3, KLK4, CPB2, SEC14L3, SCNN1B, HPGDS, COL28A1, ZDHHC1, GPR141, KCNE4, FER1L6, NPDC1, KCND3, PACRG, MTMR8, LRRC56, TLE2, WIF1, SLC26A2, PLCB4, LAD1, ASTN1, MAOB, RASGRF2, GIMAP2, GPR39, RNF39, PFKFB1, CD207, TOX3, HBB, CRISP3, GRB14, CHST6, ACY3, ADCY4, GAS2L2, VWA5B2, ENPP3, PLEKHA5, LIAT1, TEK, STK33, CFAP70, LRRC27, RAI2, TCF7, ECM1, TMCO5A, SCGB1D2, KLK11, SERPINA11, GAD1, CYP24A1, NPAS3, NQO1, MSX1, GALNT6, RSPH9, ID3, ISM1, B4GALNT3, WNT5A, BEX5, TMEM63A, SH3RF2, KCNK6, SNX31, RANBP17, GOLM1, RDH10, KLHDC1, TMEM231, PDLIM1, CUBN, CFAP43, SACK1E, ADH1B, C6, CFAP58, CFAP210, LRRN4CL, MPST, PDGFD, RUNDC3B, TMEM190, MUC12, DLC1, ALDH1A3, CST1, ANAPC4, COL4A5, DYNLT4, NAPSA, DRC12, SAXO4, HLA-DRB5, DNAJC15, SLC6A2, MUC6, VSIG2, NT5E, UGT8, ID1, PRLR, RSPH14, ADH6, RAMP3, TRIM15, IGFBPL1, SMIM5, CFAP157, CRIPTO, RPL13, FOXN4, SEMA3D, MTLN, LBX2, PLEKHA6, LYRM9, IL33, CCT6B, TCN1, PYY, GALNT4, CBLN4, ACADL, CEACAM21, LRRC31, LRG1, TRIM10, LRTOMT, TFF3, TNFRSF18, CACNA1S, CABCOCO1, TMEM178A, EDAR, ADAMTS18, GRIK3, ITPRID1, DNAJA4, MCC, TMC5, ANKS4B, SPATA6L, CEP126, DHH, TTLL2, ATP2C2, DNMBP, DUSP23, PIH1D2, TMPRSS3, RXFP1, ANG, LARGE2, CFAP161, PCDH7, IFT88, ANKRD37, PTPRB, MPPED2, IL1R1, C11orf16, ATP4B, LRGUK, ADH1C, PTH1R, RNASET2, ARRDC4, METTL27, ASPN, C2CD4B, BORCS7, CFHR1, UBXN10, TMEM89, ARHGAP26, CFAP52, SCD5, COBL, C22orf15, HKDC1, PSMB10, ABCA7, CCDC60, TMEM26, FOXS1, HS3ST1, AMY1A, GLB1L3, KMO, ALKAL2, CFAP126, SYTL1, ADAMTS8, SLC30A10, CCDC39, TMED6, ENTPD3, RAB17, TMEM114, FCGBP, CAPSL, TLE6, NOG, PBLD, HOXB7, LMNTD1, GPR55, NCMAP, KLKB1, CXCR2, PIGR, GATM, GNA14, MYH7B, LRRC17, ESR1, LRRC10B, SMPD3, TMEM150C, BTG4, CLRN3, CHIA, STPG1, ERLN, MMP2, LAMB4, CH25H, C6orf52, NDN, SLC5A9, ENOSF1, FOLH1, SAXO2, TAFA5, GABRP, DTHD1, PHYHIPL, KIF13B, FYB2, TRAF3IP2, CDHR2, CWH43, ZCCHC12, FRMPD2, TMEM37, KNCN, SLC27A6, CNTN4, ODAD1, KIZ, TPPP3, CA6, UCP2, MSX2, SBSPON, NMRK1, CDHR3, CCDC190, NXPE2, PIP, CXCL3, ANXA8, SYT6
